Paper: PMC11773038
Source: Rummagene, which extracts columns of genes from supplementary tables. Genes are given as human symbols even where the study used another organism, and not in the table's order.

Column: mmc1.pdf-0-Unnamed_0
Genes (5): C4A C5 C6 C7 C9

Column: mmc1.pdf-6-Unnamed_0
Genes (10): ATP5PF F10 F11 F12 F2 F3 F5 F7 F8 F9
